Paper: PMC9178273
Gene lists read by software from the paper's tables and supplementary files (Rummagene). Names were converted to human gene symbols, whatever the organism studied; row order is not kept.

Column: Table_1.docx-3-Gene_name
Caption: Click here for additional data file
Genes (6): ABCB1, CSF2, CYP24A1, IFNG, IL17A, VDR
